Source: Rummagene, which extracts columns of genes from supplementary tables. Genes are given as human symbols even where the study used another organism, and not in the table's order.

Genes (5): STAT1 STAT2 STAT3 STAT4 STAT6
Column: fbioe-11-1110765.nxml--Unnamed_1
Caption: tumor immune escape, promote or inhibit the expansion and activation of various immune cells (**Table 1**)  JAK/STAT pathway mediates the effect of cytokines on immune cellsSTAT1 deficiencySTAT1STAT2STAT3activate STAT3STAT4STAT5STAT6pSTAT6

Paper: PMC9995824
